Paper: PMC8714790 (part 1 of 2)
Source: Rummagene, which extracts columns of genes from supplementary tables. Genes are given as human symbols even where the study used another organism, and not in the table's order.

Column: Table_4.xls-IL_Pathways_driving_genes-Associated_Genes_Found
Caption: molecular function (MF) GO terms, and 44 KEGG pathways as significantly enriched (FDR<0.05) ( **Supplementary Tables S4A, B**)  Click here for additional data file
Genes (24): ABCG1, ADCY7, ALDH1A1, ALDH3A2, ANGPT2, APOA1, ATP6V0E1, BCL2A1, BMP4, C1QA, CBLB, CBR1, CCL19, CCL4, CD14, CD4, CD40, CD68, CLDN15, CSF1, CTSA, CXCL8, CYP1A1, CYP2C18

Column: Table_1.docx-0-Target_gene
Caption: performed to confirm expression levels of 12 genes (8 DE and 4 non-DE) ( **Supplementary Table S1**)  Click here for additional data file
Genes (10): ATP5F1B, CD14, NFYA, PGK1, PTN, RIDA, RPS15, RPS9, SLC7A6, SNX10

Column: Table_3.xlsx-Table_S3a_IL_DE_Genes-Unnamed_1
Caption: DE (FDR < 0.05) when comparing MAPinf versus MAPneg cows ( Figure 1A and **Supplementary Tables S3A–D**)  Click here for additional data file
Genes (751): ABCA1, ABCA3, ABCB1, ABCG1, ACAD8, ACADS, ACOD1, ACOT12, ACOXL, ACP5, ACSF2, ACSL6, ACSS1, ADAM19, ADAM9, ADAMTS19, ADAMTS2, ADAP2, ADAR, ADCY7, ADGRE1, ADORA2B, AGBL3, AGMO, AIG1, AKAP5, AKR1C4, AKTIP, ALDH1A1, ALDH3A2, ALPL, AMN, ANGPT2, ANKH, ANKRD44, AOAH, APBB1IP, APOA1, APOB, APOBEC3H, ARHGAP30, ARHGDIB, ARL11, ARMC12, ASAH1, ASAP1, ASGR2, ASIC3, ASPHD2, ASXL2, ATP13A3, ATP6V0C, ATP6V0E1, B3GNT3, B3GNT5, BAG3, BAIAP3, BANK1, BATF2, BBOX1, BCAT1, BCL2A1, BCL3, BIN2, BLVRA, BMP4, BPIFB1, BST1, BTBD6, BTLA, C11orf86, C16orf54, C16orf96, C1QA, C1QB, C1R, C1S, C1orf54, C21orf91, C3AR1, CA10, CA8, CALR, CAPG, CARMIL3, CAVIN4, CBLB, CBLN4, CBR1, CCDC180, CCDC63, CCL19, CCL4, CCR1, CCR2, CCR5, CCR7, CCR8, CD14, CD163, CD180, CD1E, CD200R1, CD27, CD274, CD28, CD300E, CD37, CD3E, CD4, CD40, CD44, CD48, CD53, CD68, CD69, CD72, CD74, CD79A, CD79B, CD83, CD84, CDH10, CDHR2, CEACAM1, CFAP221, CFL1, CFLAR, CHI3L1, CHI3L2, CHP2, CHSY1, CIITA, CLCN1, CLCN2, CLDN15, CLEC1A, CLEC4A, CLEC4E, CLEC4F, CLEC6A, CLEC7A, CLEC9A, CLIC2, CLIC5, CLNK, CMTM3, COBL, COL17A1, COL23A1, COL4A3, COL4A4, COL6A6, COMMD7, COXFA4, COXFA4L3, CPO, CPXM2, CR2, CREG1, CRTAC1, CRYBG2, CRYBG3, CRYZ, CSF1, CSF1R, CSF2RB, CSGALNACT2, CST3, CTSA, CTSB, CTSC, CTSH, CTSK, CTSS, CTSW, CTSZ, CTTNBP2NL, CUX2, CXCL1, CXCL11, CXCL13, CXCL16, CXCL9, CXCR3, CXCR4, CXCR5, CXorf58, CYBA, CYBB, CYFIP2, CYP1A1, CYP27B1, CYP2C18, CYP2C19, CYP4F2, CYP4V2, CYRIA, CYTH1, CYTH4, DCSTAMP, DDC, DEF6, DEGS2, DEPDC5, DIPK2A, DMRTA2, DNAH10, DNAH17, DNAJB7, DORIP1, DPEP1, DRAM1, DTNB, DUOX1, DUOX2, DUOXA2, DUSP2, ECHDC2, ECI2, EDN3, EFCAB5, EFCC1, EFNA1, EGR2, EHHADH, EID2, EIF2AK1, ELK3, ELMOD3, ELOVL5, ENPEP, ENPP5, ENPP6, ENTPD2, ENTPD5, ENTPD8, EOMES, EPHX1, EPS8L3, ERICH4, ESPN, ETNK2, ETV6, EVI2B, EYA3, EZR, F11, FABP1, FAM111B, FAM184B, FAM234B, FARP1, FCER1G, FCGR1A, FCMR, FCRL1, FCRLA, FDXR, FERMT3, FGD2, FGD3, FGFR4, FGR, FKBP5, FLI1, FMN2, FMNL1, FMNL3, FMO5, FN3KRP, FNBP4, FNIP2, FOLR2, FOXRED2, FST, FTH1, FUS, FXYD5, FYB1, GAL3ST1, GBP2, GBP4, GBP5, GCAT, GCNT3, GHITM, GIMAP5, GIMAP7, GIMAP8, GLDC, GMFG, GNA15, GNS, GPD1, GPNMB, GPR65, GPRIN3, GPT, GRK3, GRN, GSAP, GUCA2A, GUCA2B, GZMK, HAAO, HABP4, HACL1, HCK, HCLS1, HDAC11, HDC, HERC6, HES2, HEXB, HHEX, HIF1A, HK3, HMOX1, HOOK2, HP, HPRT1, HRAS, HSD17B2, HVCN1, HYAL1, ICAM1, ICAM2, IDO1, IFI16, IFI30, IFI6, IFIT1, IFIT2, IFNAR2, IFNG, IFNLR1, IFT20, IGSF6, IHH, IKZF1, IL10RA, IL12B, IL12RB1, IL18RAP, IL1RN, IL2RB, IL2RG, IL4I1, IL7R, IMPDH1, INPP5D, INSC, IRF5, ISCA1, ISG15, ITGA4, ITGA8, ITGAL, ITGAM, ITGB2, ITM2B, JAK3, KCNA3, KCNB2, KHK, KIF12, KIF19, KLF10, KLHL5, KLHL8, LAG3, LAMP1, LAMP3, LAPTM5, LCP1, LCP2, LDHA, LDHD, LDLRAP1, LEF1, LGALS3BP, LGALS9, LGMN, LGR5, LIPA, LITAF, LPAR2, LPL, LRAT, LRRC8B, LRRK1, LRRK2, LRRN3, LTB, LTB4R, LTC4S, LTF, LY6E, LY86, LY96, LYPD8, LYZ, LZTS3, MAF, MAFK, MAP3K8, MAP4K1, MAPK4, MAPRE1, MARCHF1, MARCKSL1, MARCO, MAT2B, MERTK, MESD, MFNG, MGAM, MIA2, MLKL, MME, MMP13, MMP14, MMP15, MOB3A, MOCOS, MOCS1, MOV10, MR1, MRC1, MS4A1, MS4A15, MSN, MSR1, MT1E, MTHFD1L, MTHFD2, MTR, MX1, MX2, MYBPH, MYC, MYO1G, NAIP, NAPSA, NCF1, NCF2, NCKAP1L, NCOA3, NCSTN, NFAM1, NFE2L3, NFKB1, NFKBIA, NFKBIZ, NGEF, NINJ1, NKG7, NLRC4, NLRC5, NMI, NOD1, NOD2, NOS2, NPPA, NQO1, NQO2, NRN1, NRROS, NSUN7, NTN1, NTS, NUDT16, NUPR1, OASL, OLR1, P2RX1, P2RY6, P3H4, PAF1, PAQR5, PARP3, PARP8, PARVG, PCBD1, PCK1, PCLO, PCSK5, PDCD1LG2, PDE6B, PDIA3, PDZK1, PEBP1, PEPD, PFKFB1, PFKFB3, PGD, PHF11, PI4K2A, PILRA, PIM2, PIP4K2A, PITX2, PKP3, PLA2G2A, PLA2G5, PLA2R1, PLAC8, PLCD1, PLD3, PLEK, PLLP, PLPPR4, PPP1R18, PREX1, PRKCZ, PRKN, PRKX, PRR15, PRRC2C, PRXL2B, PSAT1, PSPH, PTAFR, PTPN1, PTPN6, PTPN7, PTPRJ, PTX3, RAB44, RAB7B, RAC2, RAP1A, RASAL1, RASAL2, RASAL3, RASGRP1, RASSF4, RASSF5, RCSD1, RGL1, RGS1, RGS20, RHOA, RHOD, RHOG, RHOU, RIC1, RIDA, RILPL2, RNASE6, RNF128, RNF213, RPA1, RTP4, RUNX2, S100A11, S100A12, S100A2, S100A8, S100A9, S1PR5, SAMD3, SAMD9, SAMHD1, SAMSN1, SARDH, SARM1, SAT1, SCARB1, SCIMP, SCNN1A, SCNN1G, SCPEP1, SCRN2, SCRN3, SCTR, SDC2, SDCBP, SDK1, SDS, SEC14L1, SEC16B, SELPLG, SEMA3B, SEPTIN1, SERHL2, SERPINA5, SERPINB5, SERPING1, SFTPD, SFXN1, SGPP1, SH2B3, SH2D1A, SH2D2A, SH2D3C, SH3BGRL3, SH3BP2, SH3KBP1, SHISA5, SHTN1, SIT1, SLAMF1, SLAMF7, SLAMF8, SLC11A1, SLC13A5, SLC15A1, SLC15A3, SLC16A7, SLC1A1, SLC1A2, SLC22A16, SLC23A1, SLC25A19, SLC25A34, SLC26A6, SLC27A5, SLC29A3, SLC2A5, SLC31A2, SLC36A2, SLC37A2, SLC39A5, SLC3A1, SLC45A3, SLC46A2, SLC5A6, SLC66A3, SLC67A1, SLC6A6, SLC6A9, SLC7A1, SLC7A5, SLC7A8, SLC7A9, SLC8A3, SLC9A2, SMPDL3B, SND1, SNN, SNX10, SNX22, SOCS1, SOWAHB, SP110, SPI1, SPIC, SPN, SPNS2, SPOCK2, ST18, ST3GAL1, ST6GAL1, ST8SIA6, STAB2, STAT1, STAT2, STING1, STK10, STK38, STK4, STRADA, SULT1B1, SUSD1, SUSD2, SYDE2, TACR3, TAGAP, TAPBP, TASL, TBC1D2B, TBC1D31, TBX21, TBXA2R, TCAIM, TCIRG1, TCN1, TECR, TFEC, TGFB1, TGM3, THEMIS2, TIFA, TIGAR, TLR2, TLR4, TM4SF19, TM4SF4, TM7SF2, TMCC1, TMEM106A, TMEM184A, TMEM37, TMEM82, TMSB10, TNFAIP3, TNFAIP8, TNFRSF18, TNFRSF1B, TNFSF11, TNFSF13B, TNFSF8, TNFSF9, TNIP1, TNIP3, TPP1, TRAF3, TREML2, TRPA1, TRPV1, TRPV2, TRPV3, TSC22D3, TSKU, TSPAN1, TTC38, TTLL1, TTN, TYK2, TYROBP, UBAP2L, UBD, UGT1A1, UNC13C, UNC93A, VASH1, VCAM1, VCPIP1, VNN1, VNN2, VSIG4, VSTM1, WARS1, WDFY4, WIPF1, WNT2, WWC1, XAF1, XCR1, YWHAQ, ZBP1, ZC3HAV1, ZDHHC18, ZMYND15, ZNF365, ZNF385A, ZNF454, ZNF618, ZNFX1

Column: Table_3.xlsx-Table_S3b_JE_DE_Genes-Unnamed_1
Caption: DE (FDR < 0.05) when comparing MAPinf versus MAPneg cows ( Figure 1A and **Supplementary Tables S3A–D**)  Click here for additional data file
Genes (294): A4GALT, A4GNT, ABCA10, ACACB, ACOD1, ACSL6, ADAM19, ADAMTS19, ADAMTS2, ALOX5, ALOX5AP, ALPK3, ARG2, ARL11, ARL2, ARL6IP5, ASGR2, ATF3, ATP13A3, B9D2, BAG3, BCL2A1, BIN1, BRCA2, BST1, BTG3, CA8, CAMK2A, CAPNS1, CARMIL3, CASS4, CAVIN4, CBR1, CCDC18, CCN2, CCR1, CD14, CD163, CD180, CD1E, CD209, CD274, CD5L, CD68, CDCA7, CEBPE, CEMIP, CENPV, CFAP221, CFAP58, CFI, CHI3L1, CLEC4E, CLEC7A, COL4A1, COL4A5, COL4A6, COPRS, CORO1C, CPXM2, CTSB, CTSH, CTSK, CUEDC2, CXCL16, CXCL9, CYB5A, CYBB, CYSLTR2, DCSTAMP, DDC, DENND6B, DHFR, DKK1, DUOX2, DYNLT1, EDNRB, EGR2, EIF4EBP1, ELN, ELOVL5, EMB, EML5, EMP3, ENPP5, EOMES, EPHB3, F13A1, FAM181B, FAM20A, FAM20C, FAM221A, FAM53C, FFAR4, FGB, FKBP15, FKBP1A, FKBP5, FLT1, FNBP1L, FTH1, FUNDC1, FXYD3, GAL3ST1, GALNT5, GAPDH, GDPD5, GLDN, GP2, GPC1, GPNMB, GPR68, GPR82, GRINA, GSTA2, HCN2, HDAC5, HEBP1, HEPACAM2, HEXB, HHIP, HMOX1, HP, HPX, HTRA1, ICAM1, IFI6, IGFBP3, IGSF8, IL1RN, IL21R, IL4I1, INSC, ITGA8, ITPR2, JUN, KCNK16, KCNK17, KDR, KLF15, KLF9, LAMP1, LGALS1, LGMN, LGR5, LIF, LIPA, LOX, LRBA, LRRC71, LTC4S, LYZ, MACC1, MAP2K1, MAP3K8, MAP7D1, MAPK1IP1L, MAPRE1, MCEMP1, MDN1, MECOM, MIF4GD, MINAR2, MLPH, MMP13, MMP14, MOCOS, MRC1, MSH6, MSN, MSR1, MX2, MYBPH, MYOF, NECTIN3, NOD1, NOD2, NOP58, NOS2, NPNT, NRP2, NUDC, NUPR1, OGFRL1, OLR1, OPTN, P2RX1, PBLD, PCLO, PDE7A, PDK4, PEA15, PKHD1, PLA2G2A, PLA2G5, PLCD1, PLEKHO1, PNLIPRP2, POLR2F, PPP1R15B, PRAM1, PRG4, PRKAG3, PRSS12, PSPH, PTAFR, PTCD3, PTH1R, PXDC1, QKI, RAB31, RAB7B, RAPGEF4, REG3G, REP15, RFX3, RGS14, RHOB, RILPL1, RND2, RSPO1, S100A11, S100A12, S100A2, S100A4, S100A8, S100A9, SAMD9, SARM1, SCIMP, SERHL2, SGCA, SH2D1A, SH3BGRL, SH3BGRL3, SIGLEC1, SKP2, SLC12A2, SLC12A6, SLC12A8, SLC13A5, SLC18A2, SLC22A16, SLC31A2, SLC38A11, SLC5A6, SLITRK6, SMIM1, SNCA, SNX10, SORBS3, SPINK4, SPP1, SPSB1, ST6GALNAC1, STAB1, STAT6, STING1, SYCP3, TACR3, TARM1, TBC1D1, TBC1D2B, TDRKH, TIMP2, TLN1, TM4SF18, TM4SF19, TMEFF1, TMEM106C, TMEM116, TMEM150C, TMEM250, TNFRSF12A, TNIP3, TPI1, TRPV1, TSC22D2, TSC22D3, TSPAN6, TSPYL5, TTN, TWSG1, TXLNB, USP1, VIM, VSIG4, VSTM1, WFS1, WNT2, YBX1, ZBTB16, ZNF219, ZYX

Column: Table_3.xlsx-Table_S3c_ILLN_DE_Genes-Unnamed_1
Caption: DE (FDR < 0.05) when comparing MAPinf versus MAPneg cows ( Figure 1A and **Supplementary Tables S3A–D**)  Click here for additional data file
Genes (158): ABCC8, ACADS, ADCYAP1R1, AK5, AMN1, AOAH, ARHGAP28, ARID3A, ARSA, ATP8B4, BCL11B, BIRC3, CAB39L, CCDC137, CCDC14, CCL2, CCL20, CCL21, CD14, CD163, CD163L1, CD226, CD300LF, CD38, CD3D, CD40LG, CD5L, CD6, CD74, CDC42EP3, CDKN1A, CKAP4, CLDN3, CNTN1, CPA3, CXADR, CYSLTR2, DAPL1, DDIT4, DDIT4L, DERL3, DIXDC1, DMBT1, DPEP2, DYRK2, EBF2, EGLN3, ELMOD1, EPN1, EYA3, FAM131B, FAM234A, FAM234B, FGD2, FGF7, FHL5, FKBP5, FOS, FOXRED2, FURIN, FZD5, GAB4, GADD45A, GALNT3, GCNT4, GFRA1, GNG7, GPR15, GPR174, GRAMD1A, GRIN3A, GTPBP8, GUCY1B1, HDC, HDLBP, HMOX1, HRH1, HYOU1, IFITM10, IGFBP2, IL17RB, ITK, ITSN1, JDP2, KCNK2, KCNMB1, LAT2, LEF1, LIMCH1, LMO3, LPIN3, LYL1, MAGEE2, MMP3, MT1A, MTHFD2L, MYBL1, MYH14, MZB1, NAGK, NFE2L1, NUPR1, PCDH11X, PDXK, PEDS1, PELI1, PFKFB3, PI16, PLP1, PPP1R3C, PRDM1, PTAFR, PTDSS1, PTN, PTPN6, PTPRJ, PTPRO, QPCT, RAPGEF6, RCAN3, RERGL, RGS13, RGS2, RGS5, RNASE1, SCRN3, SDC3, SERPINB6, SERPINE2, SIDT1, SLC16A12, SLC17A9, SLC19A3, SLC24A2, SLC37A3, SLC45A3, SLCO4A1, SMAP2, SPTA1, STAG3, STAT4, STEAP2, STXBP5, THEMIS, THEMIS2, TPSAB1, TPSB2, TPST2, TRPM4, TTC14, TTC21B, TTYH3, TXLNB, UBALD2, UGT8, USF2, VCAM1, ZFP36L2

Column: Table_3.xlsx-Table_S3d_JELN_DE_Genes-Unnamed_1
Caption: DE (FDR < 0.05) when comparing MAPinf versus MAPneg cows ( Figure 1A and **Supplementary Tables S3A–D**)  Click here for additional data file
Genes (327): ABCC8, ABI3, ACAN, ADCYAP1R1, ADGRL3, AGPAT3, AGTPBP1, AHCY, ALAS1, ALG13, AMIGO1, AMN1, AOAH, AP2M1, ARHGEF25, ARID3A, ARMC8, ARMCX5, ARMH1, ASGR2, ASIC2, ATP13A3, ATP6V1A, ATP6V1E1, ATP8B4, BAX, BEGAIN, BLVRB, BNIP2, BTG3, C2, C3AR1, C6orf141, C9, CACNA1F, CALR, CAPRIN2, CASD1, CBX7, CCDC14, CCDC141, CCDC86, CCL2, CCN1, CD14, CD163, CD5, CD68, CDH24, CDKN1A, CERS2, CHMP4B, CLCA4, CLEC4E, CLEC7A, COL4A6, COX5A, CPA3, CPM, CPS1, CREG1, CRELD2, CS, CTSK, CYBA, CYBB, CYP1B1, CYP20A1, CYP27B1, DCSTAMP, DCXR, DDIT4L, DDOST, DDRGK1, DDT, DHRS4, DNAJB11, DOK1, DPEP1, DRAM2, DTNBP1, DYRK2, EBF2, EDF1, EFNA4, EFR3B, EGR1, ENPP5, ERGIC1, ERICH1, ESYT2, ETFB, EYA3, F11, FABP1, FABP6, FAM111B, FAM234B, FGF7, FHL5, FKBP5, FLT3LG, FOLR2, FOS, FOXRED2, FTL, FUCA2, FZD8, GADD45A, GALK2, GAPDH, GBA3, GCNT4, GLDN, GLRX5, GNAI2, GNG10, GPI, GPNMB, GRB2, GRIN3A, GSR, GTPBP8, HAS2, HCK, HCN2, HECA, HEXB, HMCN1, HMCN2, HMOX1, HPS4, HRH1, HYOU1, IFI30, IFNAR1, IL17RB, INTS6L, KCNMA1, KITLG, LAMTOR1, LAMTOR2, LAMTOR3, LDHA, LDLR, LGMN, LIPA, LRIG2, LRRC20, LRRC49, LTC4S, LUC7L, LY86, MAGEL2, MANF, MAP3K8, MAP4K2, MAP9, MCUB, MECOM, METTL24, MGAT1, MKNK2, MNS1, MPC2, MPP1, MPZL3, MREG, MS4A2, MTMR9, MTUS2, MYCBP2, MYH11, MYH14, NAALADL1, NADK, NAIP, NCF1, NCF2, NCF4, NDRG4, NDUFA11, NDUFA8, NECAP2, NFE2L1, NFYA, NKD1, NOD1, NPC2, NR3C1, ODAD1, P4HB, PALMD, PAQR8, PATJ, PCCB, PCDHGA5, PDIA4, PEDS1, PFKFB3, PIK3AP1, PIM2, PKP2, PLA2G5, PLEKHH2, PLIN2, PLTP, PPP1R12B, PPP6R3, PRDX1, PRKAG3, PRKCE, PRNP, PTBP2, PTDSS1, PTPN6, PTPRJ, PTPRO, RAB5C, RALGAPA1, RASEF, RGS14, RGS2, RICTOR, RIDA, RIMS1, RIPOR2, RNASE1, RNF24, RPAP2, RPS6KA6, SAMD8, SARAF, SCAI, SCIN, SCP2, SDF2L1, SDHB, SENP6, SERPINB6, SERTAD4, SGTB, SH3BP2, SH3GL1, SIRAL2, SIRPB1, SLC10A2, SLC11A1, SLC12A6, SLC13A5, SLC14A1, SLC17A9, SLC19A3, SLC2A2, SLC31A1, SLC31A2, SLC35B1, SLC35F6, SLC37A2, SLC67A1, SLC6A1, SLC7A6, SNX10, SORD, SPATS2, SPI1, SPTA1, SPTSSA, SSR3, SSUH2, STAR, STAT4, STK11IP, STK39, STXBP2, STXBP5, SWT1, SYK, SYNGR2, TALDO1, TARS1, TBK1, TCP11L2, TFG, TIMELESS, TKT, TLR2, TM4SF19, TM9SF3, TMED2, TMED9, TMEM106B, TMEM117, TMEM144, TMEM165, TMEM220, TNFRSF21, TPI1, TPSAB1, TPSB2, TTBK2, TTC14, TTC21B, TTLL1, TXLNB, TXN, TXNDC17, UBALD2, UBR1, UGT8, USP28, USP6NL, VAMP8, VDAC1, VPS35, VSIG4, WASF1, WDR6, WDSUB1, ZBTB44, ZBTB6, ZFP62, ZMYM2, ZNF286A, ZNF331, ZNF605, ZRANB3

Column: Table_3.xlsx-Table_S3e_IL_po_vs_JE_po_DE_gen-Unnamed_1
Caption: DE (FDR < 0.05) when comparing MAPinf versus MAPneg cows ( Figure 1A and **Supplementary Tables S3A–D**)  Click here for additional data file
Genes (53): A4GNT, ABCG8, ADGRF3, ANXA13, APOA1, APOA4, APOB, ASS1, B4GALT4, CFTR, CLDN15, CPS1, DMRTA2, FFAR4, FOLR1, GATA4, GIP, GJB3, GPAT3, HOXA10, HOXA5, HOXA6, HOXB3, HOXB9, HOXD3, HOXD4, MLPH, MME, MTPN, NEBL, NPC1L1, NPNT, NR0B2, PAQR5, PITX2, PLB1, PNLIPRP3, PYY, REPS2, RETREG1, RPLP1, SATB2, SLC1A3, SLC27A4, SLC5A8, SLC7A8, ST8SIA6, STS, TCN1, TFAP2E, TFCP2L1, TRIM72, TSPAN1

Column: Table_3.xlsx-Table_S3f_IL-ILLN-JE-JELN_DEG-Table_S3f_Unique_and_common_DE_genes_identified_in_analyzed_tissues
Caption: DE (FDR < 0.05) when comparing MAPinf versus MAPneg cows ( Figure 1A and **Supplementary Tables S3A–D**)  Click here for additional data file
Genes (413): ABCA3, ABCB1, ABCG1, ACADS, ACSF2, ACSS1, ADAM19, ADCY7, ADGRE1, ADORA2B, AGBL3, AGMO, AIG1, ALDH1A1, ALDH3A2, AMN, ANGPT2, APBB1IP, APOA1, APOB, APOBEC3H, ARHGAP30, ARL11, ARMC12, ASAP1, ATP6V0E1, B3GNT3, B3GNT5, BAIAP3, BATF2, BIN2, BMP4, BPIFB1, BTLA, C11orf86, C16orf54, C16orf96, C1QA, C1QB, C1orf54, C21orf91, C3AR1, CALR, CBLB, CBLN4, CCDC180, CCL19, CCL4, CCR7, CD200R1, CD27, CD28, CD37, CD4, CD40, CD44, CD48, CD72, CD79A, CD79B, CD83, CD84, CDH10, CDHR2, CEACAM1, CHP2, CHSY1, CIITA, CLCN1, CLCN2, CLDN15, CLEC1A, CLEC4F, CLEC6A, CLEC7A, CLIC2, CLNK, COL17A1, COL23A1, COL4A3, COL4A4, COXFA4, CPO, CPXM2, CR2, CRTAC1, CRYBG3, CRYZ, CSF1, CSF1R, CSGALNACT2, CTSA, CTSC, CTSH, CTSK, CTSS, CTSW, CTSZ, CXCL1, CXCL11, CXCL13, CXCL16, CXCR3, CXCR4, CXCR5, CYFIP2, CYP1A1, CYP2C18, CYP2C19, CYP4F2, CYP4V2, CYTH4, DDC, DEGS2, DEPDC5, DMRTA2, DNAH10, DNAH17, DNAJB7, DRAM1, DTNB, DUOXA2, DUSP2, ECI2, EDN3, EFCC1, EFNA1, EID2, ELK3, ENPEP, ENTPD2, ENTPD8, EPHX1, EPS8L3, ERICH4, ESPN, ETNK2, ETV6, EVI2B, F11, FCER1G, FCGR1A, FCMR, FCRL1, FDXR, FERMT3, FGR, FLI1, FMN2, FMNL1, FMNL3, FMO5, FST, FTH1, FXYD5, FYB1, GAL3ST1, GBP2, GBP4, GBP5, GCNT3, GHITM, GIMAP7, GLDC, GMFG, GNA15, GNS, GPD1, GPRIN3, GPT, GSAP, GUCA2A, GUCA2B, GZMK, HAAO, HABP4, HACL1, HES2, HEXB, HIF1A, HOOK2, HVCN1, HYAL1, ICAM1, ICAM2, IDO1, IFI16, IFIT1, IFIT2, IFNLR1, IGSF6, IHH, IKZF1, IL10RA, IL12B, IL18RAP, IL1RN, IL2RB, IL2RG, IL4I1, IL7R, IMPDH1, INPP5D, ISG15, ITGAL, ITGB2, KCNA3, KCNB2, KHK, KIF12, KIF19, KLF10, KLHL5, KLHL8, LAG3, LCP1, LDHA, LDHD, LDLRAP1, LEF1, LGALS9, LGR5, LPL, LRAT, LRRK1, LRRK2, LRRN3, LTB, LTB4R, LTF, LY6E, LYPD8, MAPK4, MAT2B, MERTK, MGAM, MIA2, MLKL, MME, MMP15, MOB3A, MOCOS, MOCS1, MR1, MS4A1, MTHFD1L, MTHFD2, MYC, MYO1G, NAPSA, NCSTN, NFAM1, NFE2L3, NFKBIA, NFKBIZ, NGEF, NINJ1, NLRC4, NMI, NQO1, NQO2, NRN1, NRROS, NSUN7, NUDT16, P2RY6, PAF1, PAQR5, PARP8, PARVG, PCBD1, PCLO, PDE6B, PDZK1, PEBP1, PEPD, PFKFB1, PI4K2A, PITX2, PKP3, PLAC8, PLCD1, PLEK, PLLP, PPP1R18, PREX1, PRKCZ, PSAT1, PSPH, PTPN1, PTPN7, PTX3, RAB44, RAC2, RAP1A, RASAL2, RCSD1, RGL1, RGS1, RGS20, RHOD, RHOG, RILPL2, RNASE6, RNF128, RNF213, RPA1, RTP4, RUNX2, S1PR5, SAMD3, SAMHD1, SAMSN1, SARM1, SCARB1, SCIMP, SCNN1A, SCPEP1, SCTR, SDS, SEC14L1, SEC16B, SELPLG, SEMA3B, SERHL2, SERPINA5, SERPINB5, SERPING1, SGPP1, SH2D1A, SH2D3C, SH3BGRL3, SH3KBP1, SHISA5, SLAMF1, SLAMF7, SLAMF8, SLC11A1, SLC15A3, SLC1A1, SLC25A19, SLC25A34, SLC26A6, SLC27A5, SLC29A3, SLC2A5, SLC36A2, SLC46A2, SLC67A1, SLC6A9, SLC7A1, SLC7A9, SLC8A3, SLC9A2, SND1, SP110, SPIC, SPN, SPNS2, SPOCK2, ST3GAL1, ST6GAL1, STAB2, STAT1, STAT2, STING1, STK10, STK4, STRADA, SUSD1, SUSD2, SYDE2, TAGAP, TASL, TCAIM, TCN1, TECR, TFEC, TIFA, TIGAR, TLR4, TMEM106A, TMEM184A, TMEM82, TNFAIP3, TNFRSF18, TNFRSF1B, TNFSF13B, TNFSF8, TNFSF9, TNIP1, TPP1, TRPV2, TSKU, TTLL1, TYK2, TYROBP, UBD, UGT1A1, VCPIP1, VNN1, VNN2, WARS1, WDFY4, WIPF1, XAF1, XCR1, ZDHHC18, ZMYND15, ZNF365, ZNF454, ZNF618, ZNFX1

Column: Table_3.xlsx-Table_S3f_IL-ILLN-JE-JELN_DEG-Unnamed_2
Caption: DE (FDR < 0.05) when comparing MAPinf versus MAPneg cows ( Figure 1A and **Supplementary Tables S3A–D**)  Click here for additional data file
Genes (63): AK5, ARHGAP28, BIRC3, CCDC14, CCL20, CD226, CD38, CD40LG, CDKN1A, CNTN1, CXADR, DAPL1, DDIT4, DERL3, DMBT1, DPEP2, EGLN3, ELMOD1, EPN1, FAM234A, FGF7, GAB4, GADD45A, GALNT3, GCNT4, GFRA1, GNG7, GPR15, GRAMD1A, GUCY1B1, HRH1, IFITM10, IGFBP2, ITK, JDP2, KCNK2, KCNMB1, LAT2, LPIN3, MAGEE2, MTHFD2L, MYBL1, MYH14, MZB1, NAGK, PELI1, PI16, PRDM1, PTN, QPCT, RAPGEF6, RCAN3, RERGL, RGS13, RGS5, SERPINE2, SLC16A12, STAG3, STEAP2, THEMIS, THEMIS2, TTYH3, UBALD2

Column: Table_3.xlsx-Table_S3f_IL-ILLN-JE-JELN_DEG-Unnamed_4
Caption: DE (FDR < 0.05) when comparing MAPinf versus MAPneg cows ( Figure 1A and **Supplementary Tables S3A–D**)  Click here for additional data file
Genes (110): A4GALT, A4GNT, ABCA10, ADAMTS2, ALOX5, ALOX5AP, ARG2, ATF3, B9D2, BAG3, BIN1, CAPNS1, CAVIN4, CCN2, CD5L, CDCA7, CENPV, CFI, COPRS, CORO1C, CUEDC2, CYB5A, DHFR, DKK1, DYNLT1, EDNRB, EIF4EBP1, ELN, EMB, EML5, EPHB3, F13A1, FAM181B, FAM20A, FAM20C, FFAR4, FKBP1A, FLT1, FUNDC1, FXYD3, GALNT5, GDPD5, GP2, GPR68, GPR82, HDAC5, HEBP1, HEPACAM2, HHIP, HTRA1, IGFBP3, KDR, KLF15, KLF9, LGALS1, LIF, MACC1, MAP2K1, MAP7D1, MAPK1IP1L, MAPRE1, MCEMP1, MDN1, MECOM, MLPH, MYOF, NECTIN3, NPNT, NRP2, NUDC, OGFRL1, OPTN, PBLD, PDK4, PEA15, PKHD1, PLEKHO1, PPP1R15B, PRAM1, PTH1R, PXDC1, REG3G, REP15, RHOB, RND2, S100A4, SH3BGRL, SIGLEC1, SLC12A2, SLC38A11, SLITRK6, SPINK4, SPSB1, ST6GALNAC1, STAB1, SYCP3, TARM1, TBC1D1, TDRKH, TIMP2, TLN1, TMEFF1, TMEM116, TMEM150C, TSC22D2, TSPYL5, TXLNB, WFS1, ZBTB16, ZNF219

Column: Table_3.xlsx-Table_S3f_IL-ILLN-JE-JELN_DEG-Unnamed_6
Caption: DE (FDR < 0.05) when comparing MAPinf versus MAPneg cows ( Figure 1A and **Supplementary Tables S3A–D**)  Click here for additional data file
Genes (139): ABI3, ADGRL3, AGTPBP1, AHCY, ALG13, AMIGO1, AMN1, AP2M1, ARID3A, ARMC8, ARMCX5, ATP6V1A, BLVRB, BTG3, C6orf141, C9, CAPRIN2, CASD1, CCN1, CD5, CDH24, CPS1, CYBA, DCXR, DDOST, DHRS4, DNAJB11, DRAM2, DTNBP1, DYRK2, EBF2, EDF1, EFNA4, ERGIC1, ETFB, FABP1, FAM111B, FUCA2, GLDN, GNAI2, GNG10, GPI, GRIN3A, GSR, GTPBP8, HAS2, HCK, HCN2, HECA, KCNMA1, LAMTOR2, LRIG2, LRRC20, LRRC49, LUC7L, MAP4K2, MAP9, MCUB, METTL24, MGAT1, MPP1, MPZL3, MREG, MTMR9, MYCBP2, MYH11, NAALADL1, NADK, NCF4, NDUFA8, NFYA, NR3C1, ODAD1, P4HB, PALMD, PAQR8, PCDHGA5, PDIA4, PIK3AP1, PLIN2, PPP6R3, PRKCE, PRNP, PTBP2, PTPN6, PTPRJ, RAB5C, RALGAPA1, RASEF, RICTOR, RIDA, RIPOR2, RNASE1, RPS6KA6, SARAF, SCAI, SCP2, SDF2L1, SENP6, SERTAD4, SGTB, SIRAL2, SLC14A1, SLC19A3, SLC31A1, SLC35F6, SLC37A2, SLC7A6, SORD, SPI1, SSR3, STAR, STK11IP, STK39, STXBP5, SYNGR2, TALDO1, TARS1, TFG, TIMELESS, TLR2, TMED2, TMED9, TMEM106B, TMEM220, TNFRSF21, TPI1, TPSAB1, TPSB2, TTBK2, TTC14, TXN, TXNDC17, UBR1, VAMP8, VDAC1, WDSUB1, ZBTB44, ZNF286A
